Source: Rummagene, which extracts columns of genes from supplementary tables. Genes are given as human symbols even where the study used another organism, and not in the table's order.

Genes (6): CAMK2G, CLDN7, CTSL, MAP2K6, PALS1, PATJ
Column: ijms-25-09723.nxml-Table_3-Gene_Name

Paper: PMC11395797
